Paper: PMC7576210 (part 2 of 4)
Gene lists read by software from the paper's tables and supplementary files (Rummagene). Names were converted to human gene symbols, whatever the organism studied; row order is not kept.

Column: 41598_2020_73706_MOESM3_ESM.xlsx-Skeletal_Muscle-scf000568_104
Caption: Identification and prediction of target mRNAs was performed on all DEmiRs (Fig. 2A, Fig. **S2**)  Supplementary Table S2
Genes (208): ACADSB ACLY ACSL3 ADAMTS2 AGPAT3 AGRN AK4 AMPD2 APOL5 ARHGAP23 ARHGAP33 ARHGDIA ASAH2 ATAD2 ATG4C ATOSA ATXN7 BCCIP BNC1 BNIP2 CACNA1H CC2D1B CCDC93 CCNG1 CDC42EP4 CDCP1 CDHR1 CDK11B CDYL2 CELF1 CKAP4 CLEC4M CNOT3 CTPS1 CXXC1 CYBRD1 DAPK3 DHODH DHX29 DICER1 DNTTIP1 DQX1 DSC1 DSTYK DUSP7 EFCAB8 EIF6 ELOVL1 EPB41L4A ESRRA FAM13C FAM177A1 FAM187A FBXL19 FOXO1 FOXR1 GABRA5 GAS7 GJA1 GRAMD4 GRAP GSN GUSB HEATR4 HIBCH HNRNPC HSP90AA1 IGDCC4 IGFBP2 INPP4A IPO8 IPO9 ITGA2 ITGAM ITPRID1 KAZALD1 KCNA4 KCNAB3 KCNK15 KIF3C KLHL3 LAMC1 LENG1 LGALSL LHFPL5 LIMD2 LRIT2 LRRC9 LYL1 MAML3 MANBA MAP3K12 MAP3K3 MAZ MBOAT2 MBTD1 MCF2 MCOLN3 MED19 METAP2 MICAL1 MMP16 MNS1 MRM1 MRPL44 MTCH2 MTCL2 MTFR1L MTMR11 MTMR12 NALCN NAPEPLD NAV1 NCBP1 NOVA2 NRBP2 NUP42 P2RY11 PATL1 PCGF3 PDE8A PDGFRA PDHB PDS5A PELI2 PEX5L PHYHIPL PKP2 PKP3 PLA1A PLD2 PLEK PLP1 PRKD3 PRR14L PRSS12 PXDN R3HCC1 RAD21L1 RALGPS1 RFC1 RHOQ RNF128 RSRC1 RTN4RL2 SCAI SCN4B SEC22C SERPINC1 SGO2 SIGIRR SLC16A12 SLC30A5 SLC35D3 SLC45A3 SLC4A10 SLC4A5 SLC6A16 SLFNL1 SMPD2 SNAP47 SNX11 SOCS5 SP1 SPAG5 SPOP SPRY1 SRCIN1 SRPK1 SSBP2 ST3GAL1 STK17A STRADA SUN2 SYT3 SYTL2 TBC1D17 TCOF1 TCTN3 TENT4A TEX9 TGFBR3 THRAP3 TLE1 TMEM33 TMEM86A TOMM22 TOP3A TRIM32 TRIM39 TSGA10 TTC12 TTC38 TTN TUBB1 UBE2R2 UBTF UROD USP44 VAMP8 VKORC1L1 WAPL WDR37 YIPF3 YTHDF1 ZFYVE9 ZIC4 ZSWIM5

Column: 41598_2020_73706_MOESM3_ESM.xlsx-Skeletal_Muscle-scf000194_40008
Caption: Identification and prediction of target mRNAs was performed on all DEmiRs (Fig. 2A, Fig. **S2**)  Supplementary Table S2
Genes (398): ABL1 ACOT8 ADAM15 ADCY1 ADCYAP1 AGGF1 AHCYL2 AKT2 ALDH1A2 ANAPC2 ANKFN1 ANKS4B APBA1 ARG1 ARHGAP33 ARHGEF10L ARHGEF17 ARID3A ARMC1 ARRDC4 ARSG ASB10 ASPHD2 ATG9A ATG9B ATP6V0A2 ATPAF1 ATXN2 B4GALT1 BAP1 BCAM BCKDK BMP15 BOD1 BRF2 C2CD3 CACNA1E CACNB3 CAMK2G CASP1 CBX2 CCDC106 CCDC69 CCKBR CCM2 CD2BP2 CD83 CD99L2 CDC14B CDC25B CDC42BPG CDK5R1 CDK5RAP1 CELF3 CENPA CERS6 CFAP44 CHD5 CHFR CIMAP1A CIMIP2A CLCNKB CLEC2B CLPB CLSTN3 CNOT9 COL4A4 COL7A1 CPEB4 CRLS1 CTDSPL CTSA DAD1 DAGLA DALRD3 DARS2 DCAKD DCP2 DCUN1D5 DENND4C DGAT2 DMAP1 DMXL2 DNAJC30 DNALI1 DNM1L DNMBP DRAM1 DUSP14 DUSP26 DVL2 ECE1 EDN2 EEIG1 EFNA4 EIF2B5 ELAPOR1 ELMO2 EPHB6 ERCC1 ERV3-1 EVI5L EXTL2 F13A1 FAM171B FAM187A FAM20B FASTK FBXL19 FBXW7 FES FGF7 FGFR4 FIBCD1 FLVCR2 FNBP1 FNTB FOXRED1 FUNDC2 FZD2 G3BP2 GABRG3 GCA GLIS3 GOLPH3L GPR153 GPR37L1 GPS2 GRIN2A GRIPAP1 GRK1 HABP4 HAS2 HDAC5 HDAC7 HDX HEATR3 HERC1 HGF HIP1 HIVEP3 HPCAL4 HSPA4L HYDIN IDH3A IFFO2 IGF2BP2 IL11RA IMP4 INTS3 IP6K1 IRAK4 ISCU ISM2 ITIH2 KATNIP KBTBD3 KCNQ4 KDM6B KDM8 KDR KDSR KIAA1217 KIF19 KIF1B KIF3C KLHDC8B L2HGDH LACTBL1 LAMA3 LGI3 LMBR1 LRRC14 LRRC15 LRRC58 LRRC75A LRRC75B MADCAM1 MAFK MAP1LC3C MAP1S MAP3K9 MAPRE1 MBD6 MCC MED13 METRNL MFAP4 MGAT3 MICAL1 MINAR1 MMP19 MMP3 MOGS MPZ MRPL35 MRPS21 MTFR1L MTMR1 MTMR2 MTSS2 MYADM MYCL MYH11 MYO9A MYPOP NAA50 NAA60 NALF2 NDE1 NGFR NINL NR2E3 NUDT1 NUDT6 NXN OPCML OTOA OVOL2 PACRGL PAIP2 PAK1IP1 PAQR6 PAQR7 PARP3 PCGF2 PCSK1 PCYOX1L PDE8A PDPR PGM2L1 PHC1 PHF20L1 PIAS1 PIM1 PIMREG PKD1 PLD2 PLIN3 POLD3 POU6F1 PPFIA4 PPFIBP1 PPIL6 PPP1R37 PPP2R1A PPP5C PRCP PRKCB PRKCI PRPF40B PRPS2 PRRT1 PSG8 PTGS1 PTPRD RAD23A RANBP10 RASEF RBM27 RBM4B RBPJ REEP4 RERG REST RFX3 RGMB RGS18 RIC3 RIMS4 RIPK4 ROBO3 RPL31 RPL7 RPS6KA4 RRAGA RRBP1 RSF1 RSPH3 SAAL1 SAP25 SARM1 SCARA3 SCD5 SCN2B SCRIB SELENOI SEMA6C SERPINC1 SERPINE1 SESN2 SETX SEZ6L SH3PXD2A SHISA2 SHPK SIDT1 SKIL SLC16A3 SLC1A3 SLC1A6 SLC24A2 SLC25A1 SLC2A4 SLC41A1 SLC44A5 SLC4A3 SLC7A3 SLC7A4 SLC8A2 SMC1B SMG7 SMPD2 SMURF1 SNAP25 SNPH SNX30 SNX8 SOX13 SPACA5 SPATA25 SPEF1 SPNS2 SPOCK2 SPR SPTBN5 SRD5A2 SRRM2 STIP1 STMN3 STX1A SUGP1 TAF4 TAGLN3 TBC1D31 TBC1D8 TBL1XR1 TCF4 TEC TESK1 TFCP2L1 TIFA TIMM17B TLR5 TM2D3 TMEM132B TMEM177 TMEM38A TMEM8B TOM1 TONSL TP53 TPGS1 TPGS2 TPX2 TRIM32 TRIM35 TRIM39 TRIM46 TRIM7 TRIM9 TSGA10 TSPAN6 TTYH3 TUBB6 TUBD1 TWF1 TYRO3 UBA3 UBE2J2 UBE3A ULK2 UNC13C UNC5A USF3 UTP23 VEGFA VPS13C VPS28 WASF3 WDR11 WIPI1 WWP2 XKR8 ZBTB16 ZDHHC15 ZFTRAF1 ZFYVE19 ZKSCAN7 ZMYM1 ZNF143 ZNF395 ZNF618 ZNF665 ZNF687 ZNF821 ZNF99 ZSCAN30

Column: 41598_2020_73706_MOESM3_ESM.xlsx-Common-scf000072_5856
Caption: Identification and prediction of target mRNAs was performed on all DEmiRs (Fig. 2A, Fig. **S2**)  Supplementary Table S2
Genes (61): ABCA1 ACO1 ACOT2 ADAMTS5 AFF4 ANO4 AP1M1 B3GAT1 BAK1 BBX BRAP CDR2 CLN5 CREG1 DDI2 DLC1 DMTF1 FARP1 FBXL3 FEM1C GCLC GGN GOLIM4 GPR156 HCFC2 HRAS HUWE1 IPO11 KIF2C KRR1 LMTK1 MSMO1 NCAPD2 NSUN2 OGFRL1 PAK1 PAN3 PGRMC1 PIEZO2 PNPLA8 PPP1R37 PRP4K RARS1 RERG REV3L RGMB RGS7 RHOQ RNF19A SCAI SCYL2 SGCB SHMT1 SLC60A2 SLC7A6 SLC7A6OS STK24 TATDN1 TMEM151B TRA2A VAPA

Column: 41598_2020_73706_MOESM3_ESM.xlsx-Common-scf000094_1910
Caption: Identification and prediction of target mRNAs was performed on all DEmiRs (Fig. 2A, Fig. **S2**)  Supplementary Table S2
Genes (115): ABHD17B ACSL6 AGPAT2 ALKBH4 AP3M1 AP3S1 AP4B1 ARMC2 ATXN1 BCL2L13 BMPR1A CALML4 CAMK2D CASQ1 CCBE1 CDK16 CEP72 CIBAR1 CMIP CNPY3 CRELD1 DENND4C DTX4 FADS1 FBLIM1 FBLN2 FN3K GALNS GCC1 GDA GET1 GRPEL1 HDAC11 HNRNPA0 HNRNPC HOOK1 IMPACT KCNG1 KCNQ3 KCNU1 KLC1 LARP1B LIAS LRP3 LRRC58 LRRC75A LRRFIP2 LY86 MAPDA MBNL3 MICAL2 MLH1 MMRN2 MRE11 N4BP2 NCOA6 NDEL1 NOVA2 NUS1 NXN PHKA2 PIF1 PPARA PPFIA3 PPIL6 PPT1 PTPRO QPCTL QSOX1 RAB22A RAB33B RAB39B RAPSN RBM3 RIPK2 RP2 RPN2 RUFY2 SALL2 SCAF1 SIRAL1 SIRT1 SIX1 SLC27A4 SLC7A10 SNAP47 SRI ST3GAL5 STAG1 TATDN2 TBC1D31 TEX15 TMEM33 TNS2 TPT1 TTC17 TUBE1 UBE2K UBN2 VEZF1 WDR26 WWC2 YIPF3 YPEL4 ZBTB16 ZBTB45 ZMAT3 ZNF180 ZNF197 ZNF268 ZNF397 ZNF420 ZNF79 ZNF836 ZSCAN2

Column: 41598_2020_73706_MOESM3_ESM.xlsx-Common-scf000152_19859
Caption: Identification and prediction of target mRNAs was performed on all DEmiRs (Fig. 2A, Fig. **S2**)  Supplementary Table S2
Genes (347): A2M AANAT ABCC5 ACAP3 ACTN4 ACTR2 ADAMTS8 ADCY3 AFDN AK2 AKT1S1 ALKBH2 ALYREF ANKRD11 ANKRD39 ANO6 ANO7 ANXA4 AP1G1 ARFGEF1 ARHGAP23 ARHGAP44 ARID1A ARSG ARV1 ASPHD2 ATG16L1 B4GALNT1 BCAT1 BDH1 BLOC1S5 BNIP2 BNIP3L BPHL BPNT2 BSG BTBD19 BTBD2 CACNG7 CAMK2A CARMIL2 CASKIN1 CASZ1 CBL CBX7 CCDC12 CD300C CD81 CDC34 CDH24 CDK5R1 CEL CELF3 CERK CERS1 CHST3 CLCF1 CLCN5 CLCN6 CLEC7A CLPB COMP CPLX2 CPNE1 CRTC1 CSMD2 CSNK1E CSNK1G2 CTSF CYSLTR1 DDIT3 DENND5B DET1 DIPK1C DLG4 DMPK DMWD DNAJC15 DTNBP1 E2F4 EFCAB5 EFR3A EGFR EIF4ENIF1 ELOVL5 ENDOV EP300 EPB41 EPHB6 ERMP1 ERRFI1 ETV7 FAM13C FAM180B FAM3A FARP1 FASTK FFAR3 FGFR4 FSCN1 FUNDC2 GALR1 GANAB GAREM1 GCNT7 GFER GIGYF1 GPER1 GPR157 GRAMD2B GRAMD4 GTF3C4 HACL2 HDLBP HEY2 HGH1 HLA-B HLA-DPA1 HOXB5 HOXC6 HPCAL4 HSP90AA1 HTR2C HYDIN IGSF11 IKZF1 IMPA2 INSRR IQSEC1 IRAG2 IRAK1 ISCA2 ITCH ITGB8 JUP KDM8 KIAA0319L KIAA1671 KLHDC8A KLHDC8B KLHL28 LETM2 LINGO3 LMAN2L LRPAP1 LRRC46 LRRC8D LRRK2 LSM14B LYPLA2 MAML1 MAMLD1 MANBA MAP2K7 MAP4K2 MAP6 MAPDA MARVELD2 MBD6 MBLAC1 MEF2C MEIS1 MEX3A MFSD6 MICAL1 MICU3 MIDN MMP14 MMP15 MOB4 MPND MRPL19 MRTFB MTCL1 MTFR1L MTMR3 MTMR4 MXRA5 MYOZ1 NAA40 NANS NAV1 NCKIPSD NFKB1 NGFR NHERF1 NHSL3 NOA1 NOVA2 NR5A1 NRBP2 NT5DC2 NTRK1 OCRL OLFM1 PAQR4 PARL PCK2 PCYT1B PDE4DIP PDGFB PDK2 PHACTR4 PHLDA3 PHYHIPL PIK3R2 PIK3R3 PITPNB PKP4 PLD2 PLEC PLS3 PLSCR5 PLXDC1 PLXNA1 PM20D1 PNP POMGNT1 POU6F2 PPFIA4 PPIL6 PPM1G PPM1H PPP1R37 PPP6R1 PRADC1 PRC1 PRKAG1 PROKR1 PSAP PSAT1 PSD3 PSMB4 PSMF1 PTX4 QKI RAC2 RAP1GAP RAP1GAP2 RAP2C RAPGEF3 RBPJ RFTN1 RFX3 RING1 RMND5B RNF144B RNF169 RNF185 RNF44 ROCK1 RPS6KB1 RUNDC3A SAMD4B SAMHD1 SCN8A SCNN1B SETD3 SEZ6 SFN SFPQ SFXN3 SGSM1 SH2B3 SH3YL1 SHANK1 SHISA6 SHISA7 SIK3 SLC11A2 SLC23A2 SLC25A19 SLC25A44 SLC30A2 SLC30A3 SLC35D1 SLC39A13 SLC45A3 SLC4A2 SLC5A7 SLC8A2 SLIRP SLITRK5 SMPD2 SNX12 SORL1 SP1 SPAG5 SPATA13 SPINK2 SPMIP8 SRCIN1 SRRM3 SRSF12 SSBP3 STK24 STON2 TACC1 TADA1 TAF4 TARDBP TBC1D16 TBC1D8B TBCEL TLCD4 TMEM120B TMEM145 TMEM63B TMEM94 TMOD2 TMPRSS12 TMT1A TMX1 TNXB TOR1AIP2 TRIM7 TRIP10 TSR1 TTC22 TUBB2B TXNDC11 TYW1 UAP1 UBE2M UNC13A USP30 WDR43 WIPF1 WIPI1 XRCC1 YIPF3 ZFTRAF1 ZGPAT ZIC5 ZKSCAN7 ZMAT3 ZMYND10 ZNF148 ZNF180 ZNF217 ZNF384 ZNF420 ZNF462 ZNF569 ZNF618 ZNF704 ZNFX1

Column: 41598_2020_73706_MOESM3_ESM.xlsx-Common-scf000441_19211
Caption: Identification and prediction of target mRNAs was performed on all DEmiRs (Fig. 2A, Fig. **S2**)  Supplementary Table S2
Genes (34): AGO4 ARHGAP29 ARV1 DDX60 DTL ELFN2 FGFR4 GPR158 GRK2 IDH3B KLHL21 MAGI1 MBNL3 MEGF6 MGAT5 MOGS NRBP2 PBLD PFKP PIWIL2 PRPH PSEN1 PTK7 RASSF1 SAMD8 SHISAL2A SLC17A6 SPNS2 TARDBP TOR1AIP1 TRNT1 WBP1 ZFP91 ZNF197

Column: 41598_2020_73706_MOESM3_ESM.xlsx-Common-scf000513_11489
Caption: Identification and prediction of target mRNAs was performed on all DEmiRs (Fig. 2A, Fig. **S2**)  Supplementary Table S2
Genes (39): AJAP1 BHLHE40 CAPN2 CCDC42 CLCN4 CRKL CSRNP3 DHRS13 EFCAB5 FLNB FOLH1 GABPB2 GANAB GPD1L HNRNPA3 JAG1 MAP2K7 MEPCE MIDN MINAR1 NCAN NR1H3 NUP153 PGLYRP3 PTBP3 SKIL SLC18A2 SLC35D1 SLC6A17 STK32A STXBP5 TAFA1 TJAP1 TMEM106B TMEM255A TXLNB U2AF2 USF2 ZNF576

Column: 41598_2020_73706_MOESM3_ESM.xlsx-Common-scf000777_10824
Caption: Identification and prediction of target mRNAs was performed on all DEmiRs (Fig. 2A, Fig. **S2**)  Supplementary Table S2
Genes (116): ADSS1 ALG11 AMN1 ANKRA2 ANO6 ARHGAP42 ARRDC4 ATP1B2 B4GALNT1 B9D1 BCLAF1 BECN1 BICD2 BNC2 BNIP2 CDC34 CDH12 CDK18 CETN3 CHURC1 CNN1 CPEB1 CTHRC1 DAB2IP DAGLA DBX2 DENND10 DGKE DHCR24 DR1 ELFN2 ELMO2 EPN2 EPN3 ETFBKMT GBP2 GET3 GFPT2 GPD1 GPR137 GTSF1 HDAC5 HDHD5 ITGA1 ITGA6 KCNE4 KCNJ5 KCNK1 LMLN MAPKBP1 MARCHF7 MBOAT7 MCOLN2 MFAP3L MOK MTCL2 MYNN NAV1 NDEL1 NEK5 NELFA NEXMIF NFIC NLK NSD1 NTAQ1 PCMTD2 PDE7B PDK2 PHF6 PNPLA8 PPAT PPP1R3D PPP2R2C PRKG1 PTPN6 PTPRB RAMP2 RAPGEFL1 RELN RGS16 SALL1 SCYL2 SLC16A7 SLC30A1 SLC35D1 SLC38A1 SLC38A5 SLC6A8 SNX31 SPTB SSBP3 TCP11 THSD4 THUMPD1 TMEM135 TMEM244 TMEM38B TMEM63C TMX4 TRPC3 TRPM3 TTLL11 USO1 VIPR1 VPS13C WASF2 WASF3 WDR87 WNK4 ZBTB39 ZC3H4 ZKSCAN7 ZMAT3 ZNF470 ZXDC

Column: 41598_2020_73706_MOESM3_ESM.xlsx-Common-scf001086_36659
Caption: Identification and prediction of target mRNAs was performed on all DEmiRs (Fig. 2A, Fig. **S2**)  Supplementary Table S2
Genes (61): AJAP1 ARHGAP23 CDC37L1 CETN2 COL4A4 DDR1 DHX58 DKC1 DLG4 DOCK5 DUSP5 EPHA4 FGD1 FGD4 FNDC5 GRIP2 HDAC11 IFT54 INO80 KATNIP KMT2E L3MBTL3 LANCL2 LARP4 LIG1 LRRK2 LYSMD2 MGAT5 MITF MMP15 MPP1 MTRF1L NECAP1 NSMF OS9 OSBPL8 P4HTM PARG PDE8B PEDS1 PIGT PIM1 PIM2 PLEKHA1 PPFIA4 RAB40C RCC2 SCRIB SF3B4 SH3RF1 SLC7A6 SLC7A6OS SMTNL1 SRCIN1 SRPK2 STX12 TMCC1 UBL4A UROS ZKSCAN7 ZNF488

Column: 41598_2020_73706_MOESM3_ESM.xlsx-Common-scf002320_34830
Caption: Identification and prediction of target mRNAs was performed on all DEmiRs (Fig. 2A, Fig. **S2**)  Supplementary Table S2
Genes (132): ABCA1 ABCB6 ABHD8 ADAMTSL4 ADPRH AKAP4 AMOTL1 ANKRD9 ARHGAP23 ARL2BP ASPG ATF7IP2 ATP1B2 ATP5PB BIN1 BRWD3 BTN1A1 CABYR CAMK2B CDC40 CDK5RAP1 CEACAM19 CFDP1 CHCHD4 CHST10 CNN2 COX5A CRTC2 CUL7 DAPL1 DDI2 DENND1B DHX58 EDARADD EMP2 ERV3-1 ETNK2 FAM174A FBN2 FCN2 FEV FGD4 FIBCD1 FOXP1 GABARAPL2 GABRA2 GALNS GBA1 GBP1 GDI1 GET1 GPR22 HOMER3 IGFBP5 IGSF3 INO80D IPO9 IRF9 KBTBD4 KCND2 KCNH3 KIF5C LGR4 LYPLA2 LZTR1 MAP3K4 MCRS1 MIEF2 MMEL1 MPV17L2 MSI1 MTCL1 MYBL1 MYD88 NCDN NFASC NPC2 NRBP2 NSMCE4A NUFIP1 ORMDL2 PAK2 PAPSS2 PEX5L PHOSPHO1 PITPNM3 PPIL6 PPT2 PRICKLE3 PRRT3 PTPRG RBM3 RFTN1 RPRML SASS6 SFXN3 SH3RF2 SLC60A1 SNX4 SOAT1 SRCIN1 SRSF3 STAM2 STARD4 STARD7 STC1 STOX2 TACR3 TBC1D2B TBC1D4 TBL1XR1 THNSL2 THRSP TMEM106B TMEM63C TMX4 TRIM9 TSPAN12 TSPAN5 TUBA8 UBE2M UBR5 USP34 VPS37A VPS72 VWA2 WNT7B YIPF2 YIPF5 ZDHHC5 ZNF318 ZSCAN2

Column: 41598_2020_73706_MOESM3_ESM.xlsx-Common-scf000030_21650
Caption: Identification and prediction of target mRNAs was performed on all DEmiRs (Fig. 2A, Fig. **S2**)  Supplementary Table S2
Genes (346): AANAT ABI2 ACACA ACO1 ACRBP ADGRB1 ADPRS ADRB3 AFAP1 AFF4 AHR ALG9 ALOXE3 ANK1 ANKIB1 ANKRD49 ANKS4B ARRDC2 ARSA ASCC3 ATF7IP2 ATP11B BCAT1 BCL7B BCO1 BICDL1 BNIP3 BRAT1 BSG BTBD2 BTC CA3 CALU CAMK2A CAMK2B CANX CBX1 CBX7 CC2D1B CCBE1 CCDC166 CCDC9 CDCA7L CDCP1 CEBPG CHD2 CLCN4 CLIC4 CLSTN1 CNTNAP1 COL4A6 COLEC12 COQ6 CREB3L1 CREB3L2 CRKL CSGALNACT2 CSRNP1 CTBP2 CTNND1 CTU1 CYRIA CYTIP DAPK3 DARS2 DCUN1D3 DDX18 DDX41 DENND4C DGKA DICER1 DLK2 DMXL1 DNAH11 DNAL1 DOCK5 DPT EDNRB ELF3 ELMO2 ELMOD3 ELOA EMP3 ENDOV ENPEP EPHB6 ERBB2 ERCC8 ERRFI1 ERV3-1 ESF1 ETV2 EVI5L FADS1 FAM168B FAM193A FAM199X FAM3D FBXO45 FGL1 FKBP9 FOSL2 FOXRED2 FRMD6 FSTL3 GABPA GAPVD1 GAST GDAP1 GDF11 GLMN GLT8D1 GMFB GPATCH11 GPC4 GRK6 GRPEL1 GTPBP4 HADHA HARBI1 HIPK2 HLA-B HMBOX1 HMGCS1 HOXB4 HPCA HYDIN ICOSLG IDI1 IGDCC4 IGFBP2 IGSF8 IL1RN IL2RB IMPACT ISG20L2 ITGA2 KATNA1 KDM4B KIF13B KIF1C KLHL25 KRAS LHX1 LIN28A LIPE LRP1 LRP6 LRRC10B LRRC8D MACO1 MAGT1 MAN1A1 MAP2K2 MAP3K12 MAP4 MAP7D1 MAPK3 MBOAT2 MBTD1 MED28 MEGF9 METAP2 METTL23 METTL6 MGAT5 MMD2 MON1A MPV17 MRPL39 MRTFB MSANTD3 MTMR8 MTUS2 MYADM MYORG MYPOP NAB1 NABP1 NANOG NCEH1 NCOA6 NDRG3 NENF NFIC NGFR NINJ2 NMT1 NOM1 NOP14 NOS2 NOVA2 NSMF NT5C3A NUDT1 NUMA1 OPRL1 PANK3 PAQR7 PCSK1 PDE1A PDE2A PDHB PDPR PDZRN3 PEPD PI4KB PIGB PIGY PIM1 PLEKHG3 PLS1 PLXNC1 PORCN PPARGC1A PPFIA4 PPP1R9A PPP2R2D PRC1 PRCP PROCR PRR14L PRRG3 PSG9 PSMD7 PSME4 PSTK PTPRN PTPRS PTPRT PXDC1 PXK QRICH1 QRSL1 RAB21 RAB27B RASD2 RBM4B RFLNA RFLNB RIMS1 RNF169 RWDD1 RWDD4 RXRB SAFB SAXO4 SCARA3 SCARB2 SCN1B SCN3B SDC3 SDHB SESN1 SETD3 SFPQ SGPP1 SH3PXD2A SHCBP1L SHISA5 SHISA6 SHISA7 SLC11A1 SLC24A4 SLC25A53 SLC38A6 SLC38A7 SLC39A6 SLC46A2 SLC8A2 SNPH SNX8 SORL1 SOS1 SP7 SPAG5 SPECC1L SRC SSH1 ST13 STARD3NL STK10 STXBP1 STYX SYDE2 SYPL2 TAF8 TAFA1 TATDN1 TBC1D10C TBC1D2 TFAP2D TFE3 THSD4 TIMP3 TIMP4 TMEM151B TMEM198 TMEM9 TMOD1 TNFSF10 TNNI1 TNRC6C TOR1B TPRA1 TRAPPC1 TRAPPC2 TRIM25 TRIM39 TRIM41 TSPAN2 TSPAN5 TTLL11 TTPAL TUB TULP1 UACA UBN2 ULK2 UPF1 UROD USF3 USP44 UTP23 WFDC5 WIPI2 WTIP XPR1 ZBED1 ZBTB12 ZBTB5 ZC3H4 ZC3H7A ZCCHC2 ZFYVE9 ZHX3 ZNF180 ZNF398 ZNF420 ZNF45 ZNF470 ZNF638 ZNF665 ZNF879 ZRANB1 ZSCAN20

Column: 41598_2020_73706_MOESM3_ESM.xlsx-Common-scf000063_9938
Caption: Identification and prediction of target mRNAs was performed on all DEmiRs (Fig. 2A, Fig. **S2**)  Supplementary Table S2
Genes (528): ABCA1 ABCA2 ABCA5 ABCC3 ABI2 ABL1 ACACA ACAD8 ACOT8 ACP5 ADAMTS16 ADD1 ADD2 ADGRB2 ADGRG1 ADIPOR1 ADPGK ADRB3 AFF2 AGPAT2 AIFM3 AK1 ALG6 AMY1A ANAPC4 ANKFN1 ANKLE2 ANKRD11 ANKRD40 AP3S1 AQP7 ARHGEF10L ARHGEF17 ARSG ARVCF ASB8 ASIC1 ATP5PB ATP6AP2 ATPAF1 AZI2 B4GALT5 BCL7B BCS1L BEND4 BICDL1 BMP15 BNC2 BNIP2 BORCS8-MEF2B BRAP BRSK1 BRWD3 BSG BTBD17 C1GALT1 C1QTNF1 C2CD2L CACNA1C CACNG7 CAMK4 CAND2 CAPRIN2 CASKIN1 CAVIN4 CBLN1 CBX7 CBY1 CCDC134 CCDC138 CCDC71 CCM2 CCNY CD276 CD72 CDC6 CDCA7 CDK19 CDKN1B CELF1 CEP43 CETN3 CFAP36 CHKB CLCF1 CLCN2 CLCN7 CLTRN CMC4 CMIP CMTR1 CNGA4 CNOT2 CNOT3 CNPY1 COG6 COL19A1 COQ10A CPNE3 CRCP CSDC2 CTH CTNNAL1 CTU1 CUL4A CXXC1 CYB5R3 CYP26B1 CYP2A6 CYP2R1 DCDC2B DCP2 DDIT3 DENND2D DHCR24 DHRS13 DIPK1A DLC1 DMAC2 DMXL2 DOC2A DOK7 DPH2 DPYD DRAM2 DRGX DSC1 E4F1 EDA EEF1AKMT3 EFHC2 EIF2AK4 EIF5AL1 ELAVL3 ELOA ELOF1 EML2 EPC1 EPHB1 ERCC1 ERGIC2 FADS1 FAM13A FAM168A FAM81A FASTK FBLN5 FBXL16 FGD1 FHOD3 FNIP1 FOXRED1 FRAS1 FRY FZR1 GABRG3 GALNT1 GALNT7 GALR1 GASK1B GCK GGH GLS2 GLT8D1 GMIP GNAI1 GNL3L GOLGA3 GOLT1B GPA33 GPATCH4 GPATCH8 GPD1 GPHA2 GPN1 GPR173 GPR19 GPS2 GRB2 GRIN1 GSAP GTPBP1 HADHA HCFC1 HCN1 HDAC5 HDX HEBP2 HECW1 HEY1 HIP1R HLA-B HLF HMBOX1 HMG20A HPCAL4 HPGD HVCN1 IGFBP5 IKZF4 INPP5K IPO13 IQCE IRAG2 IRAK1 ISG20L2 ITGA2B ITGA3 ITPRID1 ITPRID2 JADE1 JMJD4 JPH2 KCTD10 KCTD2 KDM1A KIF19 KIF21A KIF3C KIRREL3 KLF8 L3MBTL1 LATS2 LETM1 LGALSL LGI2 LIPG LMF1 LMLN LMTK2 LPCAT3 LPGAT1 LRAT LRIT1 LRP3 LRRC28 LSM12 LYPLA2 LYPLAL1 LZTS1 MAFG MAFK MAP1B MAP3K19 MAPK3 MAPK8 MAPK8IP3 MARVELD2 MBLAC1 MBTD1 MCC MED16 MED19 METTL13 METTL23 METTL8 MICAL1 MKNK2 MLLT6 MMS19 MORN3 MPND MPST MPZL2 MRM3 MRPL57 MRTFB MSL2 MTCP1 MTFR1L MTMR11 MTMR2 MTSS2 MTUS2 MUL1 MYH14 NAA60 NALCN NALF2 NAV1 NDE1 NEK8 NELFB NFASC NFIC NGFR NIBAN1 NOS1 NPHP4 NPTX2 NRBP2 NT5DC3 NUP37 NVL NXN OTX2 P4HTM PAK4 PAQR7 PCBP4 PCED1A PCK2 PCYOX1L PDE8A PDE8B PDIA3 PDIA4 PDZK1 PFKM PGAM5 PIAS3 PIK3C2B PIK3IP1 PLCD3 PLCE1 PLCG2 PLD2 PLEKHA6 PLEKHG4B PLEKHM2 PLEKHO1 PLRG1 PLXNA1 PODXL PODXL2 POFUT4 POLA2 POU2F1 PPFIA4 PPIL6 PPIP5K2 PPP1R37 PPP1R3F PPP2R2B PPP4R2 PPP4R3B PRICKLE3 PRKG2 PROM2 PRRC2B PSMD1 PSPH PTTG1 R3HDM4 RAB30 RAB32 RAB3IL1 RAB4A RAB5A RABGAP1L RALY RAP1GAP2 RBMS2 RCN1 RET RFX3 RGS7 RIMS4 RNASEH2A RNF157 RPP30 RPS24 RPS6KA4 RPS6KB1 RPS6KB2 RRP9 RSPH3 SACK1H SAMD4A SAXO6 SBNO2 SCAMP1 SCAMP3 SCAND3 SCD SCLY SCN2B SCN4A SCN8A SEMA3B SEMA4D SEMA4G SEMA6C SERPINB10 SETD1A SEZ6L SFMBT2 SFPQ SH2B2 SH3BP1 SHANK1 SHISAL2A SIN3B SLC1A6 SLC20A2 SLC24A2 SLC25A22 SLC30A3 SLC33A1 SLC35E1 SLC39A5 SLC39A7 SLC44A1 SLC45A3 SLC4A2 SLC6A8 SLC7A10 SLC9A8 SLIT1 SLX4 SMARCAD1 SMC1B SMPD2 SNRPA SNRPC SP1 SPHK1 SPNS2 SPOCK3 SPPL2A SPSB1 SPTLC3 SRC SRCIN1 SSBP2 SSC4D SSTR2 ST14 ST3GAL1 ST8SIA5 ST8SIA6 STAMBP STARD4 STC1 STMN3 STOX2 STXBP5 SUN2 SUOX SUZ12 SYDE2 SYNGR2 SYNPO2 TACR3 TANC2 TBC1D10B TBX4 TCTN1 TEAD1 TENT2 TES TFCP2L1 TGIF2 THG1L TIMM22 TIPIN TM9SF1 TMED9 TMEM101 TMEM119 TMEM14C TMEM151B TMEM201 TMEM59L TMEM9B TMLHE TMOD3 TMPRSS13 TMX1 TNFRSF19 TOP1 TOR1AIP2 TOX TP53BP1 TPST2 TRIM41 TRIM56 TSC1 TSPAN33 TSR1 TTYH2 TXNL4B TXNRD2 U2SURP UBA3 UBE2S UBL7 UBTF UBXN1 UCK2 ULK1 UNC13A USF2 USP33 VAT1 VAV2 VMA21 VPS11 VPS33A VPS37B VPS4B VPS72 VWA7 WDFY4 WDR24 WDR4 WDR76 WEE2 WIPI1 WIZ WNK1 WWC1 XPO5 YJEFN3 YPEL4 ZBED1 ZBED4 ZBTB16 ZBTB45 ZC3H4 ZDHHC23 ZMIZ1 ZNF165 ZNF23 ZNF318 ZNF420 ZNF451 ZNF99

Column: 41598_2020_73706_MOESM3_ESM.xlsx-Common-scf000068_14290
Caption: Identification and prediction of target mRNAs was performed on all DEmiRs (Fig. 2A, Fig. **S2**)  Supplementary Table S2
Genes (137): ABCA5 ABCB9 ACTN4 AFAP1 AGO1 AGO3 AGPAT2 AK2 ALOXE3 ANGPTL2 ANKRD49 AP4E1 API5 ARHGEF11 ARHGEF26 ARSD ASPA B4GALT3 BCAT1 BUB3 CARNS1 CASP9 CASQ1 CCDC22 CLCN6 CLK2 CLSTN1 CMIP COA7 COL6A6 CORO2A CPNE2 CPSF7 CSF1R CSRNP2 CUEDC1 DET1 DHX36 DMAC2 DNAJC5B DRC8 ECI1 EEIG1 EIF1 EIF4E2 ELMOD2 ELOVL6 FAM161B FBN2 FHL3 FLCN FSCN2 FTSJ1 GIT2 GMPR GRIK1 GRIN2A GTF3C4 GTPBP4 GTSF1 GUCY1B1 HADHA HSD17B6 HSF4 IGSF11 IHH IRF9 JMJD8 KCNAB3 LGALSL LRRC43 MAG MAP1S MAPK1IP1L MB21D2 MBTD1 ME2 MICAL1 MON1A MPZL3 MTA2 MYH11 NDE1 NF1 NOTCH3 NPHP4 NUP133 PDE2A PEX6 PIAS1 PIM1 POLR1E PPFIBP1 PPHLN1 PPOX PRR14L PSTPIP2 RAB27B RFX1 RNF216 SALL3 SEMA4B SFT2D2 SGPP1 SKIL SLC15A4 SLC35B3 SLC38A3 SLC38A5 SPAG5 SPEG SPIRE2 TBC1D20 TBC1D9 TCP11L1 THBS2 TLK1 TM9SF3 TMEM278 TOM1 TPST1 TRAIP TUBD1 UBXN10 VAX1 VPS53 VPS72 VSTM4 WDR24 ZBBX ZBTB45 ZMYM1 ZNF232 ZNF24 ZNF410 ZNF654 ZSWIM5

Column: 41598_2020_73706_MOESM3_ESM.xlsx-Common-scf000134_8387
Caption: Identification and prediction of target mRNAs was performed on all DEmiRs (Fig. 2A, Fig. **S2**)  Supplementary Table S2
Genes (341): ABCA1 ABCC3 ABT1 ADAMTS12 ADAMTS15 ADCK1 ADRB3 ADRM1 AEBP2 AGAP2 ALG3 AMTN ANGEL1 ANKRD40 ANKRD49 ANO9 AP2M1 API5 AQP11 ARHGAP4 ARHGEF37 ASAP2 ASIC1 ATP13A3 ATP1B3 ATP6V1G2 ATP8B1 AZI2 B3GALNT2 BAX BCAT2 BCR BLOC1S5 BMP15 BMP2K BMPR1A BNC1 BRD1 BRPF3 BTBD2 BTBD3 BUD13 C2CD2L C3 CA4 CABYR CADM2 CASP9 CC2D1B CCDC191 CCN6 CDC7 CDCA7L CDK16 CENPL CHAT CHD2 CHD5 CILP CISH CLOCK CLPTM1L CMKLR1 CNN1 CNOT12 CNTN1 COBL COL4A4 COMTD1 COX18 CREB3L1 CSF1R CSRNP3 CSRP1 CTAG2 CTBP2 CTNNAL1 CTSV DAB2IP DDIT3 DDX41 DDX52 DDX6 DENND2A DENND2D DGCR8 DGKE DGKQ DIS3L2 DMPK DMWD DNAH11 DNAJC11 DOCK5 DRP2 DUSP3 EGF EIF4E3 ELFN2 EPHB1 EPN1 ERBB2 ERCC8 ERMP1 ERV3-1 EXT2 FAM149A FAM169A FANCC FAT3 FCN2 FEN1 FKBP5 FMO2 FRRS1 FTSJ1 GAK GAPVD1 GGPS1 GIGYF1 GMFB GPD1 GPR12 GPR153 GPR161 GPR173 GRK1 GTF2H1 GXYLT2 GYG1 HAPLN1 HHIP HLA-DPA1 HLF HMG20A HRAS HSCB ID3 IDH3B IKBKE IL17RC INF2 INHA IQCJ-SCHIP1 IQSEC1 JAKMIP2 KCNQ4 KIAA1549 KIF19 KIF2C KLF8 KLHL11 KLHL14 KLHL31 KLHL5 KMO KRT222 LAMA5 LGI2 LIAS LNPEP LONRF3 LRP4 LRRC55 LRRK2 LSM11 LYAR MAOB MAPK7 MATCAP1 MCTP1 MED16 METTL21A MEX3A MICAL2 MMACHC MMP2 MMRN2 MPP7 MPRIP MRPS10 MSN MTPN MTSS2 MX1 MYCBP2 MYEF2 MYO9A NAA60 NAALAD2 NADSYN1 NCALD NFIC NGFR NID1 NIT2 NKG7 NLRP6 NPRL2 NR2E3 NUDCD3 ORMDL2 OTUD7A OXCT1 PABPN1L PALMD PCDH1 PCDH19 PCGF3 PCMT1 PDCD1LG2 PDCD4 PDZK1 PECR PI4K2B PICALM PIGG PKN1 PLCXD1 PLEKHA3 PLEKHO1 PLSCR4 PLXNA2 PLXNB1 PNPT1 PPFIA4 PPP1R12A PPP1R12C PRP4K PSAT1 PSD3 QRICH1 RAB22A RAB27B RAB31 RAP1GAP RAPGEF5 RBM20 RBSN RCOR3 REM1 RET RFX7 RGS20 RIPOR1 RND3 RNF145 RPS8 RSPH3 SAAL1 SAMD4A SCAND3 SDC2 SENP3 SEPTIN3 SERINC5 SETD7 SFT2D2 SGCE SHOC2 SHROOM3 SLC16A6 SLC1A3 SLC26A11 SLC28A3 SLC38A5 SLC39A8 SLC45A3 SLC49A3 SLC4A8 SLC6A8 SLC7A5 SLCO3A1 SLF2 SLIT1 SP1 SPAG5 SPIRE1 SPIRE2 SRSF12 SRSF7 ST18 STUB1 SUPT16H SWSAP1 SYNRG SYP SYS1 SYT4 TADA3 TAF13 TANC2 TARDBP TBC1D8B TBKBP1 TCEA1 TEAD1 TEX15 TEX2 TGFB1 THRB TIMM17B TMED5 TMEM101 TMEM242 TNKS2 TOMM70 TP53INP1 TPRKB TRIM71 TRMT2A TRPC3 TRPM6 TSPAN15 TSPO TTC3 TTYH2 TUB UBE2M UBOX5 UBTF UCMA USE1 VAMP1 VEZT VPS26C VSTM5 VWA5B2 XPR1 YIF1B ZBTB16 ZC3H4 ZC3H7B ZCCHC2 ZDHHC15 ZDHHC17 ZDHHC2 ZFAND5 ZNF408 ZNF614 ZRANB1

Column: 41598_2020_73706_MOESM3_ESM.xlsx-Common-scf000164_27058
Caption: Identification and prediction of target mRNAs was performed on all DEmiRs (Fig. 2A, Fig. **S2**)  Supplementary Table S2
Genes (351): ABCA1 ACAD8 ACLY ACR ACRBP ADAMTSL3 ADAP1 ADIPOR1 ADSS1 AGFG1 AGO3 AIFM2 AKR7A2 ALAD ANKS3 AP1G1 AP1M1 APOL5 ARFGAP2 ARFRP1 ARHGAP23 ARHGEF1 ASRGL1 ATP13A3 ATP5PO ATP7A ATP8B1 ATXN1 B3GALT5 B3GAT1 BAHCC1 BCAT1 BIN2 BMP15 BMPR1A BNIP2 BOP1 BSG BSN BTBD17 C1QBP CACNG7 CACNG8 CAPN6 CAV2 CCDC60 CCDC71 CD2BP2 CDCA8 CELF5 CEMIP CENPA CEP164 CEP41 CHST6 CLEC12B CLSTN3 CNOT8 CNTN4 COL24A1 COL7A1 CORO2A COX18 CPD CRAMP1 CRBN CRISPLD2 CSF1 CTDSPL CTPS2 CUEDC1 CUL4B CUX1 CWF19L2 CXXC5 CYP26C1 DCP1B DDX51 DDX60 DENND4C DFFB DHODH DHRS3 DNASE2 DOLK DRC2 DRC9 DUSP10 DVL2 EAF2 EFCAB5 EGFLAM ELFN2 EVA1B EZH1 FAM13C FAM163B FAM78A FBXL7 FBXW2 FITM1 FKBP11 FKBP15 FMNL3 FNBP1 FRMD1 FRRS1L FSTL3 G2E3 GAA GALNT1 GALR1 GAS7 GCN1 GEMIN5 GGNBP2 GJA4 GLP1R GLT1D1 GMPPA GOPC GOSR2 GPCPD1 GPD1L GPN1 GPR85 HACD3 HGH1 HLA-DQB1 HLF HMBOX1 HNRNPD HSD3B7 HTR1B HTR2C HUWE1 HYAL3 HYDIN ICMT IFT20 IL31RA IL6ST INO80B IPO9 IRAG2 IREB2 IRF5 ITCH ITPKC ITSN1 KCNK1 KIF19 KIF3C L3MBTL1 LACTB LCK LGALSL LGI2 LGR4 LIFR LINS1 LNPEP LPIN3 LRG1 LRP5 LRRC15 LRRC3 LRRC56 LRRC75A LRRC9 MAG MAGI3 MAP2K3 MAP6 MAPK12 MAPK8IP2 MAPK9 MAPRE1 MARVELD2 MAST4 MCF2 ME2 MED16 METTL14 METTL17 METTL22 MFAP3L MID2 MIER2 MINAR1 MKRN3 MMP19 MMP23B MMRN2 MORN3 MPV17 MRPL12 MRPS31 MTMR2 MTSS2 MYO1C NAXD NCAM1 NDUFS2 NECAB3 NECTIN2 NES NEURL1B NOVA2 NPY2R NQO2 NR3C1 NTAN1 NUP214 NYAP1 OSBPL11 PACS2 PAQR6 PCED1A PCMT1 PES1 PHF6 PHYHIPL PIGX PITPNM3 PLD2 PLEKHG1 PLEKHG4B PLEKHO1 PLPP2 PLSCR1 PLXNB1 PMF1 PODXL POLG PON2 PPHLN1 PPP1R26 PPP6R2 PRICKLE1 PRKAR2A PRKG2 PSMC4 PSMD7 PSME2 PTPN21 PUS10 QRSL1 RABAC1 RASA3 RBBP5 RBL2 RBSN RC3H1 RDH8 RELN RHBDD2 RHPN1 RNF169 RPLP2 RPN1 RPN2 RSRC1 RTTN SBF2 SCAND3 SCARB1 SCLY SEMA3B SESN1 SH3D19 SH3TC2 SHC2 SLC11A1 SLC16A10 SLC1A6 SLC25A28 SLC25A42 SLC4A4 SLC5A3 SMARCA4 SP6 SPHK1 SRCAP SRCIN1 SSBP4 ST3GAL1 STAT6 STEAP2 STX1B SUSD6 SYP SZT2 TAF13 TARDBP TBC1D13 TBC1D2 TBC1D2B TCF12 TDRD12 TECPR1 TFCP2L1 THTPA TIAM1 TMEM101 TMEM151B TMEM179 TMEM39A TMEM50B TMEM59L TMEM9 TMEM97 TMLHE TMTC1 TMX1 TNFRSF1B TNRC6B TOMM40L TOR1AIP1 TSC1 TSPAN33 TSPEAR TTI2 U2AF2 UBE2R2 UBL7 UGGT1 ULK2 UNC5B VCP VPS53 WDR24 WIZ YES1 YJEFN3 YRDC YTHDF1 ZCCHC14 ZDHHC2 ZFAND4 ZHX3 ZIC5 ZNF106 ZNF189 ZNF197 ZNF217 ZNF232 ZNF397 ZNF420 ZNF676 ZNF91

Column: 41598_2020_73706_MOESM3_ESM.xlsx-Common-scf000319_14315
Caption: Identification and prediction of target mRNAs was performed on all DEmiRs (Fig. 2A, Fig. **S2**)  Supplementary Table S2
Genes (128): ADPRH AGAP2 ALKBH5 AMN1 ARHGAP21 ARHGAP23 ARHGEF25 ARID4A ARVCF ASB8 ATF7IP ATP1B3 BCAT1 BLVRA BUB3 CHERP CIMIP2A CPT1C DCK DENND5A DFFA DHRS3 DTNBP1 EMC2 ERCC1 ETFBKMT EVL FAABTP FAM13A FAM13C FASTK FGF21 FKBP5 FOLH1 FZD3 GEMIN2 GMPS GRIN2C GTPBP10 GXYLT2 HNRNPA2B1 HORMAD2 HSP90AA1 IGSF3 IRF2BP2 KBTBD4 KCNA4 KCND1 KDM4B LAMA1 LIN7B MAEA MAP3K12 MAP4K5 MCF2L2 MEGF6 MEIS1 MLLT6 MXD1 NAIF1 NDUFS2 NSD3 NSMF OS9 OSBPL2 PAG1 PCDH11X PCYOX1L PHYHIPL PIGU PIK3R3 PLD1 PLK3 PPIA PRAF2 PRRC1 PTPRT RALGPS1 RAP1GAP RCC1L RNF169 RNF216 RPP40 RSRC1 RTN1 SCAMP4 SCD5 SCG2 SCPEP1 SDAD1 SEPHS2 SERPINH1 SH3RF1 SH3RF2 SLC25A23 SLC25A25 SLC39A14 SMARCD3 SMG1 SNPH SNX4 SNX8 SRCIN1 ST7L STMN3 SUSD6 SYAP1 SYS1 TACC1 TAFA1 TM4SF19 TMEM135 TNFAIP2 TRAPPC6B TSC2 TSEN54 UBTF UNC13D VAMP7 VPS72 WDR26 YJEFN3 ZBTB10 ZC3H4 ZNF160 ZNF488 ZNF652 ZNF784
